Paper: PMC7756014
Source: Rummagene, which extracts columns of genes from supplementary tables. Genes are given as human symbols even where the study used another organism, and not in the table's order.

Column: fimmu-11-605024.nxml--Gene
Caption: there are many more ISGs that inhibit viral RNA processes ( Tables 1 and **2**)  ISGs that inhibit viral RNA processes with no known dependence on RNA bindingRBBP6SHFLTRIM22TRIM25TRIM32TRIM69Viperin
Genes (6): RBBP6, SHFL, TRIM22, TRIM25, TRIM32, TRIM69
